Paper: PMC9148209
Gene lists read by software from the paper's tables and supplementary files (Rummagene). Names were converted to human gene symbols, whatever the organism studied; row order is not kept.

Column: ijgm-15-5133.nxml--Gene
Caption: heterodimer to form a network and provide strength. The common subtypes are enumerated in **Table 1**  Most Common Subtypes of EB SimplexKRT5 or KRT14KRT5PLECKRT5 or 14DSTEXPH5KLHL24CD151
Genes (6): DST CD151 EXPH5 PLEC KRT5 KLHL24
